Paper: PMC13525027
Gene lists read by software from the paper's tables and supplementary files (Rummagene). Names were converted to human gene symbols, whatever the organism studied; row order is not kept.

Column: v1.xml-Table_1-Gene
Genes (12): LRBA, RTEL1, IRF2BP2, NFKB2, ICOS, PIK3CD, STAT3, CTLA4, PIK3R1, NFKB1, IKZF1, CARD11
